Paper: PMC7997806 (part 7 of 7)
Source: Rummagene, which extracts columns of genes from supplementary tables. Genes are given as human symbols even where the study used another organism, and not in the table's order.

Column: 41397_2020_194_MOESM2_ESM.xlsx-MAGMA_GENE_SBP_ALL-GENE
Caption: Six genes surpass a gene-based adjusted threshold for significance (Bonferroni adjusted p value < **1**)  Supplementary Table 1
Genes (1385): AUH, CPLANE1, SLC22A2, ZNF385D, FRAS1, GCNT2, EFCAB11, GC, MEGF11, SLC30A8, NT5DC1, DAPK1, RFX6, DPH6, AKAP7, DLGAP5, MMP26, SEMA6D, KIRREL3, RSU1, MRPS22, CACNA2D3, PXDN, HSD17B12, IL1RAP, CDHR2, TTC7B, GABRG3, STON1, ACOXL, EXPH5, TTLL11, XYLT1, PLB1, RUSC2, MAN1A1, SYCP2L, RCAN2, GPC6, SLC25A21, EPB41L1, VWC2, CPLX4, TCF12, FER, LYPD6B, HS3ST5, ARHGEF3, SORCS2, SENP5, BSPH1, SPAG1, PRDM10, CCNY, SLC25A18, DYM, HDAC4, ZDHHC2, DNAH9, BMPER, LRFN5, DAB2IP, HECW1, GABRA2, TIMP2, BTBD9, GABRG2, MTUS2, STON1-GTF2A1L, HOXB3, ADCY5, ADAMTS14, FAM234A, ZFYVE28, ADCY2, ANK2, CADPS, PSMC5, MAPK4, TNC, MYT1L, GCLC, CAPN15, GLIS3, LIMCH1, ABLIM1, UNC5A, LUC7L3, KDM1B, MYH15, COL5A1, CEP128, XPNPEP3, AOAH, NR3C2, CMTM8, PFKFB3, SVIL, HNF4A, DIO2, CMKLR2, EYA4, FBN2, PLEKHG5, SLC1A3, PARVA, IDH2, HEXB, WDPCP, ZNF695, ST3GAL3, CECR2, SLC12A4, BCAR3, FLG, APBB1IP, SUMF1, ADAMTS12, KSR2, TPRG1, WWC1, CUBN, TRIO, ARHGAP8, SLX4IP, LAMA2, SLC12A8, MGAM, RGS22, IGF2R, LONRF2, CPEB1, SLC28A1, MYO18B, GSDME, ADAMTS20, SLC6A20, PRICKLE2, HPCAL1, NEDD9, FOXN3, PDE11A, CHST15, EFNA5, SLIT3, CREB5, SAMD8, SDHA, RAB17, EML4, LRRK2, KAT6B, RASGRF2, SRD5A3, MBOAT2, SNED1, MYO1C, CCDC127, OSBPL5, CDH23, SGPP2, NEK11, GRHL2, CNTN6, OXR1, RASGEF1B, MCPH1, ZNF83, ADAM2, FCGR3A, PCTP, PKP4, BAZ2B, MARK4, MUC12, ADCY1, PBX3, SYNE1, MYO3B, CAV3, MYOM1, CDH13, EML6, TBC1D1, ZNF813, CPS1, TMPRSS15, DNAJC1, MACROD2, LHFPL6, CDKAL1, TAFA5, COL25A1, BARX2, LRRFIP1, TBC1D5, KCNJ6, SLC9A9, CLDN11, EHD3, USH2A, TPK1, CELSR1, MLLT10, AMN1, TNFRSF21, KCNMA1, TMEFF2, SLC15A1, CCN6, LEKR1, NAV2, CSGALNACT1, KCNQ5, ADAMTSL3, TCF7L1, CACNB4, EXD3, BCL2L14, MAP1B, ARID4B, NR1H4, KIAA1217, SNRPN, HS3ST2, DKK2, CCDC148, LHCGR, ALK, ADGRG1, TRIM67, CHRM3, NLRP11, GON4L, IRAG1, TENM4, MYO1D, RCC1, DNAI4, NEBL, HBS1L, RETREG1, ADAMTS16, ROBO2, SLC13A3, BICD1, SDCCAG8, CLIP2, HOMER2, ASAP1, NALCN, CACNG3, AGBL4, TUB, NKAIN3, ATP2C2, MBP, ADAM19, FHIT, SPOCK3, ASIC2, LSAMP, ITGB3BP, VAT1L, ENTREP2, AK4, RIMS2, ZCCHC14, VWF, MYO5A, COTL1, GFRA1, CRACR2A, PALD1, SLC38A8, WWC2, PARD3, JAG1, RBPJ, SORBS1, ARHGEF4, GLDC, PIK3C2B, PKP1, KLF12, ATRNL1, C8orf34, ERC1, WDR59, ZNF536, MUC4, TGFBR3, KCNK13, RBMS3, IMMP2L, SMOC2, CEP162, GABRB3, GALNT11, MLPH, CLSTN2, GALNT9, SLC25A48, DLGAP1, SLC39A8, ENPP6, MYO16, PPP4R4, EHBP1, ADAMTS6, STRN3, PKNOX2, MYOM3, PAPPA2, PTPDC1, PRKN, IL15RA, FBXL17, RNF180, CHRM2, EPB41L2, RNF220, ACSS3, FLVCR2, NFATC2, SMCHD1, RALYL, HIVEP2, MTG2, SDK1, LIPC, SLC9C2, TRIM2, PRMT8, TSPAN8, KIAA0825, OTOF, CNTN5, PRKAG2, EIF2B5, KANSL1L, PRR4, PEBP4, SAMD5, SGCD, RBFOX1, DCAF8, BCAS4, LIN7A, MTAP, MTO1, PCP4, CAMTA1, CD226, PPFIBP1, SULF1, PDGFRL, EGLN3, MAP3K5, QTMAN, AGTPBP1, ENOX1, CRMP1, NIN, SLC9B1, THRB, TAF1B, RCN1, RAPGEF4, ELMO1, PLD5, FRMD4A, NCLN, BACE2, OPCML, LNX1, SNX31, CARD11, CTNNA3, GRM5, GNAQ, LOXL2, RAB40B, LRRK1, UST, CDH6, GRIK2, CD44, DSCAM, ADAM23, SORBS2, SVOPL, UMAD1, LPP, ADGRE3, ASTN2, IQSEC1, ALKBH8, SGCZ, TRPM3, SGK1, EPHA5, PTPN14, COX7B2, DCC, ARHGEF2, RIMS1, BASP1, TRPC4, SLC10A7, ZNF423, WDR49, PCLO, CPQ, RYR2, PDE10A, MCTP1, IQGAP1, LRRN2, NAV3, PGCKA1, TBC1D16, ADGRB3, MTSS1, SPATA6L, DCHS2, TNR, ATF7-NPFF, HPSE2, SAMD4A, POLR2M, PDZD2, ACO1, GLRA1, DCAF6, RPH3AL, CCDC6, SPTBN1, USP34, CAB39L, MASP1, IL21R, TACR1, CGNL1, EPHA3, TRIM71, COL27A1, KCNH5, PROM1, TPD52, ARHGEF10L, ZNF114, ZDHHC11, DTHD1, RAD51B, GLRA3, NMNAT1, RPS6KA2, SASH1, SLC14A2, MECOM, ANKLE2, NRCAM, CUX1, GRM8, COL4A2, TAFA2, CACNA1A, CCSER2, OSBPL10, ABCC4, ZDHHC11B, TANC2, GNGT1, PREX2, ATP2B2, TBCB, DENND2B, HEATR4, SNTB2, TENM3, GPR161, ARAP2, PLXNA4, ABAT, KCTD1, PRR5L, HK1, TMEM117, ESRRG, ZFPM2, CSNK1G3, LYST, CNIH3, PCSK6, PTPRE, SYNDIG1, PLSCR1, SMYD3, BANK1, MYOCD, UHRF2, HIVEP3, NCAM1, FRMD6, LCP2, AVEN, NFIB, AMPH, WSCD1, EEA1, ADGB, CRISPLD2, CDH18, SNX25, ITPK1, DSCAML1, KCNIP4, RIPOR2, RCSD1, UPK3B, MTMR7, PPP1R9A, RXFP1, ADAMTS19, SAMSN1, MORN1, ESR1, FSIP1, WASHC4, AIPL1, POLN, AKAP13, RASGEF1C, BRINP3, SLC23A2, RUNX1, CPVL, PRUNE2, CHURC1-FNTB, ARHGAP10, FOXP1, DYNC1I1, BAALC, ABCA13, RASSF2, MAGI2, WDFY3, EVC2, PTPRT, PLPPR5, LDB2, GTF2A1L, AGAP1, PAM16, GALNT8, KCND3, UPP2, TANGO6, ROR1, KHDRBS2, SOX5, SORCS1, CDK14, MGLL, EDAR, THADA, CCNG2, TIAM1, MYO10, KIF13B, AGMO, TIAM2, MDGA1, CACNA1B, TSPAN9, COX19, ELP4, ARHGEF10, SSUH2, RPGRIP1L, KAZN, LUZP2, SFMBT2, TSHZ2, CMIP, TRPM8, MED12L, VAV2, GRID1, TNFRSF10A, TCF4, CMBL, ARHGAP42, UACA, NAALADL2, AIG1, PTPRO, ENKD1, PTPRG, TSPAN18, MMAA, LHFPL2, NLRP2, NUGGC, SLC24A3, TULP3, VGLL2, RAB11FIP3, PLXDC1, KATNIP, PPARGC1A, MCF2L, PCDH15, VGLL4, CAPRIN1, FLT1, LDLRAD4, PLCE1, GRIK3, EPDR1, ADRM1, FNDC3B, CNTN1, CAMK2D, NCALD, ST7, SMARCA2, NTN1, ANKRD6, C12orf42, DNM3, MKLN1, STK32B, FTO, SLC9A3, PTPRD, PPP2R2C, GRWD1, NOS1AP, MAML2, CFAP46, CHODL, FGF14, IRF2, SEMA3E, BMPR2, UBASH3B, DOCK6, TNS3, SHISA6, FBXL18, SLC17A6, FAM110A, ITGBL1, MET, KLHL29, DPYSL2, EPHA6, PCSK5, TOLLIP, GNPAT, PDE4B, REEP3, RBBP8NL, RNF111, TCF7L2, THSD4, PPM1H, PLCL1, RAB11A, ADAMTSL1, EXOC6, FSHR, NCOR2, DNAH17, AHRR, ZSWIM5, CNGB3, PLEC, TFDP2, MCC, CACNA1D, CNTNAP5, ABCG1, LIPA, ATF7IP2, FAM13A, PAX7, MMP24, OR2L13, CDHR3, ALDH1A2, MRPL1, RGS6, GALNTL6, MBD5, NEDD4L, ARHGAP44, TAB2, KCNB2, PRKCA, SGCG, MSR1, GASK1A, FAM171A1, MRPL37, ABCC3, DEPDC1B, NRG1, CCDC3, COL4A3, CDC42SE2, VTI1A, KANK1, PRIM2, FOXP2, BMERB1, TBC1D4, CTCF, WDR64, ADAM29, HELQ, KANSL1, FGD4, SV2C, KIF26A, MAGI1, RTN1, KIAA1549L, ARID1B, E2F3, MDGA2, BCAN, ACYP2, MPPED1, TCERG1L, FARP2, CPNE5, NKAIN2, PDCD6, SHANK2, ZSWIM6, RUVBL1, CTDP1, ACLY, CARD8, SLCO1A2, ADAMTS9, PAPPA, LRBA, HHAT, DMGDH, AXDND1, CYYR1, UTP4, ATP6V0A4, ZMIZ1, ANKRD44, SLC1A1, CRACD, MORC1, KCNJ3, MRAP2, GAREM1, AMZ1, ANO3, AKAP6, NTRK1, PID1, SLC4A4, SNTG1, CEMIP, MBOAT1, CACNA1C, PITX2, ANKS1B, ERC2, CNKSR3, DPF3, TAFA1, GRID2, TMEM150C, ATP8A1, GPR137B, RBFOX3, EIF2AK4, NPSR1, SHISA9, EVL, TTC6, CPNE4, LOC400499, KDM2B, KCNN3, TMEM156, C10orf90, GATA5, DOCK8, DOP1B, OSBPL3, FAM76A, THSD7A, RAI14, STPG2, KLC1, LEPR, NLGN1, SPAG17, DISP3, PDLIM5, ULK4, PAK2, TMEM135, SLIT1, EPHA4, BET1, RAP1GAP, EXOC2, CROCC, DGKB, RIC1, ZNF516, KIF13A, AVL9, VPS13B, BNC2, PRR5-ARHGAP8, MTFR2, DGKI, DLG2, PELI2, CTNNA2, CNTN4, LRP1B, KCNQ1, PLEKHG1, SPSB1, GRAMD1C, TNRC18, SMOX, PLCG2, ZBTB20, FAM124A, RNLS, MOB3B, PLCB1, CTBP2, CDH20, PCNX2, PPFIBP2, ARHGAP15, TAF4B, IFNAR1, PNLIPRP3, COLQ, FSTL4, KCNH1, CYLD, TMEM178B, GALNT17, NPAS3, CREB3L2, WDR7, FOXK1, PCSK2, PALLD, TEK, THSD7B, HBG2, PTEN, PRDM5, CDK6, TASP1, CENPP, JAKMIP3, ADCY8, UMODL1, TTC9, FRMD4B, DOCK9, RAP1GAP2, CTIF, GPRC5A, SYK, CELF4, LDLRAD3, RANBP10, NCKAP5, PDGFD, GLT1D1, FAM13C, TSNARE1, PDZRN3, UTRN, DIP2A, LRCH1, GRAMD1B, NTN4, SLC35F1, ESR2, DGKG, CNPY1, SEMA6A, VIT, TFB2M, ITPR2, CCDC88C, PRDM16, DCDC1, FPGT-TNNI3K, ARHGEF26, LAMB4, SYN3, ACADSB, PTPRN2, ANGPT4, IFFO2, CDC73, HDDC2, PRKG1, CACHD1, WNT7B, ATG7, SIPA1L1, NRXN1, MYO5B, DCDC2, PLXDC2, COL23A1, FARS2, FMN2, COLEC12, ANK3, NIPBL, DPP6, APLP2, ADGRV1, PPP1R13B, COL3A1, CAMK1D, CACNA2D1, TLL1, SPTB, MAPKAP1, KIR3DL1, ABTB2, DOK7, DYNC2H1, CRHR1, SPAG16, NXPH2, WWOX, ANGPT1, MSI2, NRP2, EPHB2, CRPPA, CHL1, DOCK2, CHST11, MEGF10, GRIN2A, MIPOL1, XKR6, NCEH1, XPO7, DISC1, ADARB2, FHOD3, SH3BP4, PRKCE, CCDC85C, ZFYVE26, IMPG1, ECT2L, CAPZB, SNTB1, TBC1D8, RASGRP3, ABI3BP, SLC27A6, SHB, SULF2, NTRK3, ATXN1, PDE3A, MYO1E, PRR5, NCAM2, NDUFA10, CLIP3, GRIN2B, TENM2, CIT, POU6F2, CDH4, SLC7A2, NSMCE2, CACNB2, TRAPPC9, SLC35D2, MARCHF1, SEZ6L, CATSPERB, LRRC8B, KIF1A, SLC39A11, RPH3A, CCDC171, CCDC102B, PYY, CHRDL2, FLI1, ZNF407, PHF21B, NALF1, CAMKMT, SDK2, TRERF1, SRGAP1, PACRG, GALNT2, TUSC3, TG, ATP8A2, CDH8, RNASE11, ITSN1, GNA14, RFC3, NARF, DERA, BAIAP2, GRIK4, KIR2DL4, LYN, PTH2R, PPM1L, ZNF385B, ANKFN1, CD247, GPC5, DRAM1, DNAH14, CPXM2, VEPH1, KLHL1, TLN2, TMEM132C, ZSWIM9, ATF7, PCCA, ABR, HECW2, RNF212B, RHOT1, ETV6, MXRA7, RAP1GDS1, NVL, SLC16A9, NRXN3, PDE1C, PIEZO2, GOLGA8A, PLXNC1, CSMD2, HS3ST4, TEAD1, QRICH2, LHX2, CNTNAP2, MAML3, SCUBE2, SLC22A23, ARHGEF28, RSF1, CTNND2, ZNF92, CASD1, BCL2, FTCDNL1, ZBTB16, FIP1L1, TBC1D2B, DRC11, CLIC5, TRAPPC12, ZNF544, SH3GL3, RGL1, ANO2, FRMD5, FAM107B, HDAC9, ST6GAL1, ABLIM2, EBF2, GALNT14, MYBPC1, NXN, SYT9, CALD1, TMEM132B, RAMP1, ALG1, POLD3, MMRN1, NSG2, PARVB, CAST, CPA6, LRRTM4, CFAP61, ADGRL3, CES4A, PATJ, RCL1, FAT1, ZNF804B, LARGE1, RYR3, UIMC1, RIMBP2, KLHL32, LINGO2, TOGARAM2, FSTL5, RASGRF1, CALN1, CERT1, GPR158, KCNH7, GAD2, NPRL3, FAM168A, JARID2, NOX4, EML1, PTPRM, RORB, CPOX, MSRA, NFIA, WWTR1, ZNF138, MGAT5, STX8, INPP5A, FREM1, CDH12, GPR39, LTBP1, SH3RF3, KCNAB1, GRHL3, RORA, GOLGA8B, PLCH1, NBAS, TTC34, AFF3, TEX36, SYT1, MRE11, SMC5, ITPR1, GABRB2, EGFR, ENDOD1, EYS, TSPEAR, CIMIP2C, HERC3, PTPRK, IQGAP2, SCUBE1, EPS8, WDR62, EPHB1, RALGAPA1, FEZ2, PSD3, CLUL1, ATP10B, NHSL1, COL6A1, PRPF3, TPD52L1, DAB1, GALNT18, MRPL13, RELN, SORCS3, DDAH1, SEMA5A, TYW1, UNC13C, GLI3, LGMN, EDEM2, PFKP, NCAPG2, TACC1, HMGB1, SRGAP3, LRRC4C, TMEM217, PBX1, ELSPBP1, APCDD1L, GRAMD2B, TMEM132D, PITPNC1, NFASC, FYB1, RAPGEF5, ZMAT4, FAT3, B3GALT5, PARD3B, PRKCZ, DNAH5, LINGO1, ADAM12, KCNQ3, FARP1, BRSK2, HTT, WWP2, TNFRSF8, ZNF333, CERS4, OSBPL2, INPP4B, PCDH9, ZNF608, NXPH1, ADAMTS17, LHFPL3, DOCK5, FAM135B, NFIC, ACSL5, PDE4D, JAKMIP1, SEMA3C, NWD1, DOCK1, CLIP4, BRINP1, CSMD1, SYNPR, PAMR1, ZNF618, EVC, OSBPL1A, RARB, UCHL3, SLCO3A1, SLC26A2, ATP9A, ADAMTS3, SLC8A1, KIF26B, NETO1, GHR, GRM7, SCFD2, RUFY3, BCL11A, LRFN2, LRRC7, INO80C, NELL1, ZBTB7C, COL13A1, LSS, KLHL2, PLA2R1, SKAP2, ADCY10, FMN1, ARL6IP5, BTBD1, LNPEP, CBLB, CEP295NL, SEMA3A, EXT1, SLC26A11, PRMT3, MEIG1, NYAP2, CRIM1, APBA2, FNTB, SLCO2B1, CLNK, CIITA, CAMK2A, DYSF, HMCN2, ZFP64, KIAA2012, BNIP3L, TNNI3K, COL14A1, CNGB1, LRP12, CLVS1, TSPAN5, NRG3, CPE, HGS, PLEKHA6, WDR86, FGF12, VAV3, ASPH, ADAMTS2, PIP5K1B, UBAP2, SMOC1, BPI, PLA2G4C, SPOCK1, MTARC1, DPYD, LRMDA, ACOT7, ARHGAP26, TAFA4, CEMIP2, CPPED1, HBE1, CADM2, LAMA4, SCD5, APP, STK24, SAMD12, RBM47, BCAS3, SLC43A2, ZPLD1, ROBO1, KCNIP1, RNF213, DIP2C, CD96, SLC44A3, RIN3, AEBP2, BCO1, RPS9, GRK5, ATP1B3, FHIP1A, PRKD1, ATP8B1, PDE9A, AKAP19, IGSF21, GLI2, MCTP2, CCSER1, ARHGAP22, NEGR1, PSKH1, SNX29, ICA1, FAM81A, GPR78, NBEA, DNAH11, NTM, EHD2, EPSTI1, RBX1, PDE7B, C16orf95, RGS7, COL22A1

Column: 41397_2020_194_MOESM2_ESM.xlsx-MAGMA_GENE_SBP_ALL-SYMBOL
Caption: Six genes surpass a gene-based adjusted threshold for significance (Bonferroni adjusted p value < **1**)  Supplementary Table 1
Genes (1397): KIR3DL1, GFRA1, KRABD1, TCF7L2, ARL6IP5, FAM81A, FAM135B, SRD5A3, TFB2M, HELQ, ZMIZ1, DENND2B, GRK5, ADAMTS12, JAKMIP1, FAM107B, SHB, ZNF618, PLB1, ENKD1, COL5A1, DDAH1, COL14A1, CTCF, MCF2L, FLT1, ETV6, AHRR, LRFN5, STRN3, FLG, VWC2, ADGB, WWC2, PCSK5, CD44, CDH18, DPYSL2, RETREG1, NIN, STPG2, DOCK9, CLVS1, UTRN, EEA1, CCDC85C, MYBPC1, PROM1, DGKI, PBX3, ARID1B, RASSF2, CPOX, RGL1, KCNH5, TMEM132D, LUZP2, CACNA1D, SPAG17, ARHGAP42, ST6GAL1, BCO1, ITPK1, STK24, GPR78, SLC12A8, KIF13B, FSTL5, KAZN, ATXN1, SGK1, HS3ST4, IMPG1, MYH15, HDDC2, WDR86, ADCY10, SLC30A8, MAGI2, CSMD2, PPP4R4, CCN6, PRKCZ, TAF1B, SNTB1, KIAA0825, RTN1, ATP2C2, SNRPN, BMPER, E2F3, HECW2, CDHR3, TNFRSF10A, SYK, ZNF423, PCSK6, PLXNA4, PRIM2, TRPM3, PCSK2, FAM171A1, CRIM1, GLIS3, COL25A1, JAKMIP3, RRM2, COL6A1, ALKBH8, TSPAN9, RELN, SMOC1, CTNND2, IRF2, ZDHHC11B, ADAM2, KLHL32, DAPK1, TTC6, GPR161, CDH6, CDK6, PTPDC1, PRR4, WWOX, PRPF3, ITPR2, NFIB, RASGRP3, VEPH1, TMEM135, FLI1, NDUFA10, CDH8, MAGI1, KIF13A, ZNF608, RNF213, CMBL, MYO18B, CACNB4, EYA4, EDEM2, INPP4B, EXD3, PPP1R13B, ZBTB16, CDC73, WDR64, RPH3AL, KCNIP1, PBX1, OPCML, MSI2, DLG2, CIMIP2C, STON1-GTF2A1L, ATP6V0A4, VPS13B, ICA1, OR2L13, ATF7, SEMA3A, RAMP1, AGBL4, SLC8A1, ABAT, QRICH2, COL27A1, HDAC4, SSUH2, NTM, BPI, PFKP, ALK, SORCS3, EVC, BRSK2, ADAMTS14, GLDC, PTH2R, SHISA6, CNGB1, AMZ1, EPHA5, APP, VGLL2, NFIC, ABLIM1, RIPOR2, SLC4A4, ADGRL3, FLVCR2, SLC9C2, SMOX, PDLIM5, SLCO3A1, GOLGA8B, DSCAM, MRPL13, CLSTN2, WDR49, DNAH11, KCNMA1, TRAPPC9, GRM7, UST, SYNE1, ADCY2, PDE7B, PPP2R2C, SNX29, PPM1H, QTMAN, UCHL3, CACNG3, LIN7A, BET1, ARHGEF4, DCAF8, FTO, RFC3, IL1RAP, TBC1D2B, RALGAPA1, LYPD6B, PLEKHG5, ABCA13, SPSB1, CFAP61, SDK1, SAMD5, NPAS3, TFDP2, HPCAL1, ADAMTS20, TMEM156, RPS6KA2, PDCD6, EXOC2, BARX2, GRHL2, PACRG, PKNOX2, RASGEF1B, DIP2C, TBC1D8, TRPC4, THRB, FRMD4B, DYNC1I1, TRIO, EVL, DPF3, MYO3B, GALNT17, RBMS3, NVL, DPP6, ZFYVE26, NFIA, ZNF114, PCTP, MYOCD, GALNT14, PSD3, DRC11, OR2AG1, WWTR1, TRIM71, CACNA1A, WDR62, NFASC, PRR5L, CAPRIN1, TEK, HBG2, COTL1, SMCHD1, ARID4B, ZNF138, IL21R, ADAM12, CTNNA2, IQSEC1, ABCC4, MYO1D, CELF4, PPFIBP1, ACOT7, LIPA, INPP5A, GRHL3, BASP1, SEZ6L, ACOXL, PDGFRL, NEBL, ELSPBP1, ST3GAL3, KLHL1, ADAMTS9, GRAMD1C, NALCN, PITX2, RPH3A, ZSWIM6, SIPA1L1, NARF, KIF26B, PTPRK, PLXDC2, COLQ, SLC22A2, RAP1GAP2, MYOM3, ATP2B2, FNDC3B, GALNT18, TSPAN5, FARP2, GABRB2, RGS6, HGS, PATJ, LAMB4, PALM2AKAP2, TMEM217, PRUNE2, RPGRIP1L, KCNK13, IGSF21, PAPPA, EXT1, CPQ, PRR5-ARHGAP8, IQCJ-SCHIP1, USP34, CATSPERB, TNRC18, PHF21B, ARHGEF10, SLC16A9, RASGRF1, CNTNAP5, KLHL2, HEXB, TAB2, GALNT11, TENM2, NBEA, BANK1, ZNF83, MMP24, PLEKHG1, SULF2, CES4A, CACNA2D3, CAMK2D, SNED1, SNTB2, SORCS2, HOMER2, ATP8A2, FAT1, HIVEP2, TMPRSS15, SEMA3C, ESR2, NR1H4, NFATC2, MGLL, UIMC1, PCCA, TENM4, TENM3, PTPRG, HEATR4, CERS4, ZNF695, FAM13C, EGLN3, RXFP1, NAALADL2, RAI14, ERC2, TPD52, PGCKA1, ENPP6, EPHB1, CHRM2, ADCY1, KCNH1, CBLB, CCDC88C, ARHGAP8, ELMO1, NPRL3, SYNPR, TLN2, TMEM150C, SGCD, ESRRG, LHFPL3, XYLT1, CAB39L, ARHGEF10L, DKK2, HS3ST2, ARHGEF26, SYNDIG1, AKAP6, COL3A1, CMTM8, PDE3A, PDZD2, RYR3, DNAJC1, JAG1, MEGF11, MRPL45, TUSC3, SPOCK1, TBC1D5, THADA, THSD4, RNF111, DNAH14, SPATA6L, ZNF385B, VIT, ATP8A1, NRP2, FAT3, LAMA4, ARHGAP44, USH2A, FGD4, ADAMTS6, PTPRN2, CDH20, MECOM, FNTB, LEKR1, TSPAN8, PLCL1, SORBS1, SLC1A3, CEMIP, COL22A1, EPS8, TBC1D4, NKAIN3, RUSC2, FBN2, CSGALNACT1, NHSL1, OTOF, RSF1, SLC14A2, GRIK3, SLC10A7, ASPH, LRBA, TNNI3K, XPO7, NALF1, SYN3, RGS22, CLIP4, BRINP1, WNT7B, EML4, VAT1L, SLC24A3, ANK2, FAM13A, CRACD, ZBTB7C, TUB, CYYR1, DTHD1, CHST11, ABTB2, TMEFF2, CPNE4, MORN1, CIT, RARB, SLC25A18, GRAMD1B, SPAG16, NIPBL, CAPZB, LINGO1, TMEM117, UBAP2, SLC6A20, PARVB, KHDRBS2, GSDME, IL15RA, MYO16, SAMD12, ACSL5, RIC1, SEMA5A, CNTN6, PRAG1, SAMSN1, FPGT-TNNI3K, TNC, KCNQ1, FBXL18, CALD1, KDM2B, COL4A2, ZNF385D, CTDP1, PRDM10, SH3RF3, CFAP46, RCN1, VAV2, NMNAT1, CCSER1, EPB41L1, CCDC6, CPA6, LTBP1, CEP128, PTPRD, GATA5, DOCK2, RBPJ, LYN, UPP2, ARHGAP10, SVIL, TAFA4, NTRK3, SMOC2, CD96, MAPKAP1, OSBPL5, SV2C, ADAMTS16, GABRG2, SLC43A2, AIG1, DPH6, SLC12A4, BNIP3L, TG, STX8, TPD52L1, NXN, OSBPL3, TTC7B, PDZRN3, PAX7, ZNF516, SMARCA2, NOX4, RIMS2, AFF3, KLC1, CLIP2, PKP4, ANKS1B, MYO5B, LIMCH1, BCAS4, CDC42SE2, NLRP2, AKAP13, NCEH1, VTI1A, GRM8, GLRA1, CRMP1, PRKCA, ELP4, NSG2, PTPN14, CNPY1, CLDN11, APCDD1L, SLCO2B1, SLX4IP, MCC, CPPED1, AKAP19, ENDOD1, C16orf95, TAS2R14, HHAT, GCLC, PITPNC1, CLNK, SPTB, CNTNAP2, CMKLR2, AMN1, KDM1B, GRIN2B, LYST, CPNE5, EPHA4, RNF180, EPDR1, PRKD1, ZDHHC2, LEPR, CPLX4, MARK4, ABCG1, GRIK2, UMAD1, PDE4B, NTN1, FREM1, EFCAB11, SASH1, RUVBL1, RNASE11, MAPK4, NAV3, ZNF544, GPR137B, MUC12, SLC13A3, DGKB, KCNJ6, LHX2, SCFD2, KAT6B, SRGAP1, POLR2M, GPC6, RASGEF1C, GNGT1, THSD7A, TCF12, CECR2, STON1, NPSR1, PARD3, FGF12, NXPH1, FHOD3, ROR1, RBM47, IDH2, BHLHE40, SEMA6A, CACNA2D1, TRAPPC12, MPPED1, HPSE2, AXDND1, CCNY, DAB2IP, HECW1, PDE4D, ROBO1, XKR6, RIN3, ZFYVE28, SDK2, MSR1, ZNF804B, NAV2, ACO1, CNTN4, TBC1D16, CLUL1, MXRA7, CDHR2, PDGFD, ALDH1A2, TAFA1, TNR, ADCY5, DNAH17, TULP3, FAM234A, WDR59, TEAD1, PTPRE, DOCK5, CUX1, CELSR1, SHISA9, CPVL, DOK7, PARVA, MSRA, PXDN, ANKFN1, DYNC2H1, IFFO2, PDE10A, ZMAT4, PALLD, GRM5, KIR2DL4, THSD7B, BCAS3, MORC1, SCD5, LDLRAD3, ANO2, WDR7, ADAMTS2, KANK1, GPRC5A, RAB17, RAD51B, GAREM1, ZSWIM5, UPK3B, HDAC9, KANSL1L, ZNF536, SLIT3, POLD3, DCC, MBD5, LGMN, ALG1, DCDC2, SLC9A3, KLHL29, ECT2L, BCAN, PCDH15, LRRC4C, CRISPLD2, GABRA2, PRKG1, REEP3, FIP1L1, KIAA1217, AKAP7, PDE1C, ITGB3BP, RCC1, CACNA1C, GNAQ, FSHR, NTRK1, KLF12, ADARB2, RAB40B, CADPS, SRGAP3, ADGRB3, NUGGC, WASHC4, NEDD4L, ADAM23, PRDM5, NEDD9, FBXL17, ULK4, SYT1, RNF220, TACC1, MARCHF1, MAML3, ZDHHC11, UACA, ASAP1, PEBP4, SGCZ, NCKAP5, LCP2, ZPLD1, FGF14, GRAMD2B, SKAP2, PLSCR1, DLGAP5, KCNAB1, NXPH2, MOB3B, EPB41L2, TMEM132B, CERT1, SVOPL, BMPR2, RAPGEF4, ABR, KCNJ3, CPEB1, LRRC8B, EIF2AK4, DOCK6, BNC2, TSNARE1, CSNK1G3, MLLT10, RCSD1, PFKFB3, DMGDH, CDH12, ATRNL1, RBFOX3, LRRK1, KCNQ3, SOD2, OXR1, DEPDC1B, SLC27A6, FRAS1, RAP1GDS1, TAFA5, ADAMTS17, PLCG2, GRIN2A, LHCGR, SLC17A6, NCAM1, AUH, AGAP1, AEBP2, MET, MASP1, PRKN, NCAPG2, LRP12, ABLIM2, TTC9, MRPL37, COL4A3, CACNB2, MUC4, TYW1, CEMIP2, AGBL1, LHFPL6, MTUS2, TPRG1, AGTPBP1, HIVEP3, TAF4B, NETO1, SEMA3E, DACH1, TBCB, TOGARAM2, GLI2, PDE9A, AVEN, LARGE1, TBC1D1, CDK14, BCL2, CASD1, MRPS22, SLC39A11, ZCCHC14, CPS1, TASP1, CPXM2, RFLNA, RAPGEF5, SLC44A3, PSKH1, TTLL11, EPHA6, HBS1L, BCL11A, SYCP2L, MTARC1, MAN1A1, FOXK1, MTSS1, MACROD2, RBFOX1, SCUBE2, TIAM1, ADAM19, C8orf34, TPK1, KCTD1, CARD8, HERC3, EYS, FTCDNL1, PRDM16, PREX2, APBB1IP, GLRA3, LSS, PPM1L, VGLL4, CTIF, RUNX1, PYY, PCP4, PRMT3, GNPAT, LRFN2, TSPAN18, HOXB3, RGS7, INO80C, FAM124A, MEIG1, UTP4, HTT, HK1, GOLGA8A, SLIT1, PLEC, MTMR7, MTO1, DIP2A, DISP3, NTN4, DSCAML1, EML6, GALNTL6, RIMS1, PELI2, BMERB1, MGAM, OSBPL10, PRKAG2, ASIC2, DRAM1, SNTG1, CHL1, MRAP2, MYO5A, RORA, CPE, ZNF813, PKP1, AVL9, CDKAL1, GLT1D1, CALN1, SLC25A21, ARHGAP26, AGMO, TCERG1L, ESR1, FHIP1A, TRIM2, TNS3, KCNQ5, VWF, MGAT5, B3GALT5, ZSWIM9, KSR2, TIMP2, PAMR1, CACNA1B, ANKRD6, FCGR3A, TANGO6, COL23A1, CCNG2, PARD3B, GNA14, PNLIPRP3, CCDC171, SLC7A2, GAD2, RANBP10, DERA, DIO2, RAB11FIP3, SLC35D2, DNAI4, ZFP64, MMAA, GRID1, CAMK2A, GALNT2, HSD17B12, ACSS3, RALYL, RUFY3, SGCG, KCNH7, FOXN3, BTBD1, WDPCP, PTPRM, CLIP3, MAML2, EDAR, NEK11, GABRG3, FRMD4A, DYM, MIPOL1, MAP1B, NCOR2, PLXDC1, IQGAP1, FAM76A, TCF7L1, SYT9, NYAP2, PAPPA2, CNIH3, LPP, NLRP11, LDB2, UNC13C, PLA2R1, PRICKLE2, ARHGEF2, CHST15, AATF, SORCS1, GPC5, ADCY8, FOXP2, EHD2, CCDC127, IFNAR1, FARP1, ITPR1, IRAG1, SAMD8, SNX31, BCAR3, HNF4A, COL13A1, AMPH, GRID2, WDFY3, RNF212B, FSTL4, PLCH1, SULF1, SMC5, MRPL1, DLGAP1, TMEM178B, BCL2L14, CMIP, ZNF407, PLXNC1, KCNN3, GALNT9, SLC26A11, TIAM2, LNPEP, SLC22A23, ADRM1, ADGRG1, MMP26, PLD5, TGFBR3, SH3BP4, CCDC148, TNFRSF8, CAMTA1, BAIAP2, UNC5A, CADM2, CHODL, DOP1B, GRWD1, TEX36, RORB, TANC2, FYB1, HS3ST5, EGFR, LONRF2, MCTP2, SPOCK3, LSAMP, RBBP8NL, EPSTI1, ADGRV1, PCDH9, HMCN2, ANO3, MCPH1, CREB3L2, FAM110A, LOXL2, PPP1R9A, SLC28A1, PLCE1, CTBP2, POU6F2, KIRREL3, C12orf42, ADAMTS19, ANK3, GPR39, SLC1A1, CSMD1, MDGA1, LRRK2, PTPRT, PIP5K1B, GC, FOXP1, KIF1A, ASTN2, LRMDA, ST7, DAB1, TOLLIP, RFX6, MEGF10, SHANK2, SLC9B1, FMN2, ARAP2, MBOAT2, ATF7IP2, PALD1, SDHA, MBOAT1, PSMC5, TTC34, KCNIP4, NLGN1, CHURC1-FNTB, UHRF2, EXOC6, PRR5, ZFPM2, SOX5, AIPL1, BSPH1, SMYD3, GRIK4, LRRFIP1, CROCC, PRMT8, RHOT1, KATNIP, GPR158, MMRN1, TMEM132C, DOCK1, NT5DC1, CD226, FRMD5, BAALC, RNLS, SH3GL3, MYO10, KCND3, OSBPL1A, CAPN15, NCAM2, ATG7, RIMBP2, PCLO, GASK1A, COLEC12, CDH23, WSCD1, BAZ2B, DCHS2, SLC15A1, NR3C2, LINGO2, DISC1, CNTN5, WWC1, STK32B, LNX1, TRPM8, ARHGAP15, DNAH9, EPHB2, NRXN1, CHRM3, TLL1, ATP1B3, CGNL1, NRG3, SNX25, BACE2, EBF2, DNAH5, GCNT2, BTBD9, CRACR2A, ABCC3, ERC1, IMMP2L, EVC2, KIF26A, CDH4, MBP, ANKLE2, ROBO2, PCNX2, UMODL1, RPS9, PPFIBP2, ADAMTSL1, RAP1GAP, DPYD, NKAIN2, MYOM1, CACHD1, ANGPT4, FRMD6, CNTN1, APBA2, C10orf90, DYSF, SLC39A8, CCDC102B, FHIT, SDCCAG8, TNFRSF21, SLCO1A2, ZBTB20, NEGR1, ADGRE3, NRG1, IQGAP2, PLEKHA6, MYO1E, ATP8B1, GABRB3, NOS1AP, MCTP1, ABI3BP, SCUBE1, PID1, EHD3, EPHA3, ENOX1, EHBP1, ACYP2, NRXN3, DGKG, SEMA6D, MTAP, CD247, CRHR1, TRERF1, NCALD, PAM16, XPNPEP3, DCDC1, IGF2R, MTG2, DOCK8, FEZ2, MKLN1, PPARGC1A, GHR, PLCB1, SAMD4A, SLC9A9, CYLD, APLP2, SLC26A2, MLPH, MAP3K5, LRP1B, CCSER2, RSU1, ADAM29, ARHGEF28, PAK2, LIPC, GPR179, SENP5, ZNF92, CIITA, VAV3, SGPP2, ARHGAP22, EFNA5, GALNT8, PIEZO2, HNF1B, TSPEAR, PLPPR5, CAV3, PDE11A, CLIC5, PRKCE, ACLY, RYR2, MYO1C, GTF2A1L, SFMBT2, CNKSR3, SPAG1, EIF2B5, SPTBN1, ADAMTSL3, ANKRD44, LRRN2, CHRDL2, HBE1, KANSL1, LUC7L3, RBX1, NELL1, NCLN, MRE11, TCF4, SLC23A2, ITSN1, TACR1, NBAS, HMGB1, COX7B2, CARD11, RASGRF2, CRPPA, WWP2, CCDC3, BRINP3, ZNF333, EML1, LRRTM4, PTEN, CREB5, CENPP, TRIM67, SLC25A48, JARID2, DCAF6, COX19, SLC35F1, ANGPT1, ARHGEF3, NSMCE2, BICD1, PIK3C2B, CPLANE1, MED12L, SUMF1, ADAMTS3, KCNB2, POLN, RCL1, CDH13, GON4L, CAMKMT, OSBPL2, KIAA1549L, LAMA2, AOAH, FAM168A, PTPRO, TSHZ2, MYT1L, NWD1, CEP162, UBASH3B, ITGBL1, FSIP1, GLI3, CNGB3, CAMK1D, RAB11A, CUBN, FARS2, SORBS2, ATP9A, LHFPL2, FMN1, NRCAM, LRRC7, LDLRAD4, LRCH1, ENTREP2, PLA2G4C, ACADSB, CTNNA3, CAST, TAFA2, FER, DNM3, MTFR2, EXPH5, SLC38A8, AK4, MDGA2, RCAN2, ATP10B
